Paper: PMC8635117
Source: Rummagene, which extracts columns of genes from supplementary tables. Genes are given as human symbols even where the study used another organism, and not in the table's order.

Column: Table_1.XLSX-Sheet1-TP53TG1
Caption: the Linkedomics database in the TCGA ovarian cancer dataset. The results are presented in **Supplementary Table 1**  Click here for additional data file
Genes (46): DUSP23, RPS21, ATP5MF, TAF10, LAMTOR4, COXFA4, PPP1R35, NDUFB2, MRPS24, CIAO2B, STYXL1, COPS6, ARPC1A, DYNLL1, NAA20, POP7, MICOS13, NDUFA11, TMEM120A, TMEM258, FIS1, COX6A1, RPL36, TMEM60, MDH2, RPL27A, POLR2J, BRI3, ZNHIT1, SELENOH, BUD31, RPLP2, ZNF593, CMC1, COX4I1, BET1, RBX1, SDHAF3, SSBP1, ARF5, AP1S1, ROMO1, MRPS33, GUK1, NME2, ATP5PO

Column: Table_1.XLSX-Sheet1-NSD1
Caption: the Linkedomics database in the TCGA ovarian cancer dataset. The results are presented in **Supplementary Table 1**  Click here for additional data file
Genes (48): PCNX1, INO80D, ATAD2B, PLEKHH1, TNRC6B, ZNF646, ZNF618, USP34, HERC1, ZSCAN29, ZFYVE26, ABL2, POLR1A, POLR2A, CDK12, HCFC1, SLTM, RAD54L2, SYNE2, SEC14L1, GIGYF2, CEP250, OTUD3, RBM12B, TET3, SON, ZNF638, PIKFYVE, YLPM1, ZNF445, PCNT, CHD2, NCOR1, SPEN, MINDY2, AKAP13, SRRM2, PRDM10, TAOK1, HERC2, ZNF37A, ASXL2, ZNF592, SLX4, TAF1, ZNF142, RREB1, CCDC88C
